Paper: PMC12668233
Source: Rummagene, which extracts columns of genes from supplementary tables. Genes are given as human symbols even where the study used another organism, and not in the table's order.

Column: v1.xml--Transcript
Genes (5): PANK4 CCN1 ANKRD1 CCN2 GAPDH
